Paper: PMC12926044
Gene lists read by software from the paper's tables and supplementary files (Rummagene). Names were converted to human gene symbols, whatever the organism studied; row order is not kept.

Column: mmc1.xlsx-All_Reps-Unnamed_2; mmc1.xlsx-Beads_v_Fascin-Gene
Genes (537): A2M, AARS1, AASDHPPT, ABAT, ABHD10, ACAA2, ACAT1, ACAT2, ACO2, ACOT13, ACOT7, ACSS1, ACTB, ACTC1, ACTG1, ACTN1, ACTN4, ACTR1B, ACTR2, ACTR3, ADAP1, ADD1, ADD2, ADD3, ADH5, AHCY, AHCYL1, AHCYL2, AHSA1, AK1, AK3, AKR1B1, AKR1C3, ALB, ALDH1A1, ALDH1L1, ALDH2, ALDH4A1, ALDH5A1, ALDH7A1, ALDH9A1, ALDOA, ALDOC, ALPK2, ANXA5, AP1B1, AP2A1, AP2A2, AP2B1, AP2M1, AP2S1, APPL1, ARF3, ARF5, ARHGDIA, ARL3, ARPC1A, ARPC2, ARPC4-TTLL3, ARPC5, ARPC5L, ASS1, ATCAY, ATP1A2, ATP1A3, ATP5F1A, ATP5F1B, ATP6V0D1, ATP6V1A, ATP6V1B2, ATP6V1C1, ATP6V1E1, ATP6V1H, ATXN10, BCAN, BDH2, BLVRA, BLVRB, BOLA2, C11orf68, C3, CA1, CA2, CAB39, CAB39L, CACYBP, CADPS, CALM2, CAND1, CAP1, CAPZA1, CAPZA2, CAPZB, CARM1, CARS1, CBR1, CBR3, CCT2, CCT3, CCT4, CCT5, CCT6A, CCT7, CCT8, CD9, CDC37, CDC42, CFL1, CFL2, CHORDC1, CKB, CLIC4, CLPX, CLSTN1, CLTA, CLTB, CLTC, CMYA5, CNDP2, CNP, CNRIP1, CNTN1, COPS6, COPS7A, CORO1A, CORO2B, COTL1, CRMP1, CRYAB, CRYL1, CRYM, CRYZ, CS, CSRP1, CST3, CTBP1, CTTN, CUL2, CUL3, CUL4A, CUL5, CYRIA, CYRIB, DBN1, DBNL, DCTN1, DCXR, DDAH1, DGLUCY, DIRAS2, DLD, DLG1, DLG2, DNAJC6, DNM1L, DNPH1, DPYSL2, DPYSL3, DPYSL4, DPYSL5, DSTN, DTD1, DUSP3, DYNC1H1, DYNLL1, DYNLL2, ECHS1, EEA1, EEF1A2, EEF1B2, EEF1G, EEF2, EFHD2, EIF2B1, EIF4A2, EIF4E, EIF4H, EIF5A, ELOB, ENO1, ENO2, ENOPH1, EPB41L2, EPB41L3, EPN3, EPRS1, ESD, ETFA, EZR, FABP3, FABP7, FARSA, FARSB, FASN, FDPS, FDXR, FERMT2, FGF12, FH, FHL1, FIS1, FKBP1A, FKBP4, FN3K, FSCN1, FSCN2, FSIP2, FTH1, FTL, G6PD, GABARAP, GAP43, GAPDH, GCLC, GDA, GDI1, GDI2, GFAP, GFUS, GGCT, GLO1, GLOD4, GLUD1, GLUL, GMFB, GNAI1, GNAO1, GNB1, GNE, GOT1, GOT2, GPD1, GPD1L, GPI, GPX4, GSN, GSTA4, GSTM1, GSTM2, GSTM3, GSTM4, GSTM5, GSTO1, GSTP1, GSTT1, GSTT2, GTPBP1, H3-3B, HADH, HAGH, HAPLN2, HBA1, HBB, HBD, HGS, HINT1, HK1, HNMT, HNRNPD, HNRNPK, HNRNPR, HP, HPRT1, HSD17B10, HSDL2, HSP90AA1, HSP90AB1, HSP90B1, HSPA1B, HSPA2, HSPA4, HSPA5, HSPA8, HSPA9, HSPD1, HSPE1, HSPH1, IDH2, IDH3A, IDH3B, IDH3G, ILF3, IMPA1, INPP1, IPO5, IPO7, ISCU, KBTBD11, KIF5C, KPNB1, KRT1, KRT10, KRT14, KRT16, KRT17, KRT2, KRT5, KRT6A, KRT6B, KRT74, KRT9, LANCL1, LCMT1, LDHA, LDHB, LGALS1, LGALSL, LTA4H, LYPLA2, MAP1A, MAP1B, MAP1LC3A, MAP1LC3B2, MAP2K1, MAPK1, MAPK3, MAPRE3, MBP, MDH1, MDH2, METTL26, MIF, MOB1B, MSN, MTPN, MYH9, NADK2, NAGK, NANS, NAPB, NCAM1, NCAN, NCDN, NDRG2, NDRG4, NEDD8-MDP1, NEFM, NFASC, NIT2, NPEPPS, NRAS, NRCAM, NUCLEOLIN, NUDT3, NUTF2, OGA, OLA1, OTUB1, OXCT1, OXNAD1, OXR1, PABPC1, PABPC4, PACSIN1, PAFAH1B1, PAICS, PAK1, PAK2, PARK7, PCBP1, PCBP2, PCMT1, PCYT2, PDCD6IP, PDE1A, PDXP, PEBP1, PEDS1-UBE2V1, PFKM, PFN1, PFN2, PGAM1, PGD, PGK1, PGM1, PGM2L1, PHGDH, PHYHIPL, PITHD1, PKM, PLEC, PLP1, PLS3, PPA1, PPIA, PPM1A, PPM1F, PPME1, PPP1CC, PPP1R7, PPP2CB, PPP2R1A, PPP3CA, PPP3CB, PPP5C, PRDX1, PRDX2, PRDX5, PRDX6, PRKACA, PRKACB, PRKAR2B, PRPS1, PRXL2B, PSAP, PSAT1, PSMA3, PSMA5, PSMD10, PTGDS, PTGR1, PTPA, PTPN11, PTPRZ1, PURA, PYGB, PYGM, QDPR, QNG1, RAB10, RAB11B, RAB1A, RAB28, RAB35, RAB3A, RAB5A, RAB5B, RAB5C, RAB6A, RAB6B, RAB7A, RAC3, RAD23A, RAN, RAP1GDS1, RAP2A, RHOA, RIDA, RPS27A, RTN1, SCRN1, SEC14L2, SELENBP1, SELENOW, SERPINA1, SH3BGRL2, SH3GL2, SNAP91, SNCA, SNCB, SNCG, SNTA1, SNX12, SNX8, SOD1, SOD2, SPTAN1, SPTBN1, SPTBN2, SRI, STMN1, STX1B, STXBP1, SUCLG1, SULT4A1, SVIL, SYN1, SYN2, SYNJ1, SYT1, TAGLN, TAGLN3, TALDO1, TBC1D24, TBCE, TCP1, TF, THY1, TIPRL, TKFC, TKT, TMOD2, TMPRSS13, TNPO1, TNR, TOLLIP, TOM1, TOM1L2, TPI1, TPM3, TPM4, TPPP, TRAP1, TRIM2, TRNT1, TSN, TTR, TUBA1A, TUBA4A, TUBB, TUBB2A, TUBB3, TUBB4A, TUBB4B, TWF1, TXN, UBA1, UBA3, UBE2D3, UBE2L3, UBE2M, UBE2N, UCHL1, UGP2, USP14, USP8, VARS1, VCAN, VIM, VPS29, VPS35, VSNL1, VTA1, WARS1, WDR1, XPO7, XRCC5, YARS1, YWHAB, YWHAE, YWHAG, YWHAH, YWHAQ, YWHAZ, ZC3H12D, ZNF648, ZNF804A
